Source: Rummagene, which extracts columns of genes from supplementary tables. Genes are given as human symbols even where the study used another organism, and not in the table's order.

Genes (5): C6, C3, C4A, C5, C2
Column: 40168_2026_2495_MOESM2_ESM.csv--group

Paper: PMC13753458
